Paper: PMC10638041
Source: Rummagene, which extracts columns of genes from supplementary tables. Genes are given as human symbols even where the study used another organism, and not in the table's order.

Column: mmc1.docx-0-A2M
Genes (98): ATF3, BCAT1, BAMBI, BATF3, BNIP3L, APOE, AREG, CCND3, C5AR1, APC, CCL8, CCR2, ALDOA, CD28, ARID1A, CD1C, BID, BAX, ANGPT2, CASP1, C1QB, CD244, CCL2, BIRC5, ANGPT1, ARG2, C1QA, ANLN, CD14, BCL6B, BRIP1, CD276, BRCA2, ADGRE1, CD163, AQP9, BNIP3, CCNO, ADORA2A, BRD3, C7, BCL2L1, CCL4, CD2, ATM, ALDOC, CCND1, B2M, ARG1, CCR4, CCL18, C2, CCNB1, BBS1, BIRC3, AKT1, CCL22, ANGPTL4, CCND2, CCL19, AXL, CBLC, CCNE1, CCL14, BRCA1, APH1B, CASP8, CCL20, CASP3, ADAM12, APLNR, CD247, BRD4, BLK, AXIN1, ACVR1C, CASP9, CCNA1, CD19, API5, ARNT2, ADM, CCL13, APOL6, BLM, BBC3, C5, CCL5, CD27, BTLA, CD274, BMP2, BCL2, CCL21, CCL7, CCR5, BAD, CD209

Column: mmc1.docx-0-CD300A
Genes (95): CDH11, COL5A1, CTLA4, CD3G, DIPK2B, CD6, CEP55, COL6A3, CTAG1B, CX3CL1, CXCR6, CTSS, CDKN1A, CMKLR1, CSF2RB, CHUK, CXCL9, COL4A5, CXCL1, CXCL6, CD96, CD84, CXCL10, CDK2, CDH2, CD48, CD69, CDC20, CXCR2, CTSW, COL11A2, CD68, CENPF, COL11A1, CD47, DAB2, CXCL14, CTNNB1, CES3, CD86, CD38, CD7, CNTFR, CEACAM3, CPA3, CLEC5A, CD3E, CD36, CDH1, CXCL12, CXCL13, CRABP2, CD40, CD40LG, CLEC7A, CD70, CSF3R, CSF1, CX3CR1, CXCL3, COL17A1, CD80, CD79A, CDC25C, COMP, CD5, CD74, DDB2, CXCL5, CYBB, CSF2, CST2, CD8A, CDKN2A, CXCL16, CD8B, CD79B, CXCR3, CEBPB, CDKN2B, CD44, CLEC4E, CXCL11, CD58, CDKN1C, CLEC14A, CD4, CSF1R, CSF3, CD3D, CXCR4, CXCL8, CDK6, CDH5, CXCL2

Column: mmc1.docx-0-DEFB134
Genes (97): GZMH, EGR1, GIMAP6, EPCAM, GBP4, ERO1A, GZMB, DLL4, FAM124B, HDAC3, DUSP5, H2AX, FCN1, FCRL2, FAS, GZMM, FZD9, GLUL, DTX4, GHR, GLUD1, FADD, FGFR1, GNLY, HDAC5, EIF2AK2, FLT1, EIF5AL1, EXO1, GZMA, HELLS, DUSP2, HEY1, FBP1, EPM2AIP1, ERBB2, FOXP3, GPC4, ESR1, GZMK, F2RL1, FYN, FCGRT, HCK, FUT4, HAVCR2, GOT2, GLS, FAP, GLI1, DKK1, GPSM3, FCGR1A, HDAC4, FPR1, FCAR, GBP1, ENTPD1, FANCA, GPR160, FCGR2A, GOT1, FLNB, GNG4, EGF, EIF2B4, ENO1, GMIP, DTX3L, GIMAP4, FSTL3, FASLG, HDAC11, EGFR, EOMES, FCGR2B, DUSP1, FZD8, HERC6, DNMT1, GBP2, HES1, EIF4EBP1, DLL1, DPP4, DEPTOR, FGF9, GAS1, EDN1, FGF13, EZH2, HDC, FPR3, E2F3, ELOB, FGF18, FOSL1

Column: mmc1.docx-0-HIF1A
Genes (99): HK1, IL34, IL7R, IL4, IL21R, IFI35, IL2RB, IFI27, ITGA2, ITGAM, HLA-DMA, IL1RN, HLA-DQB1, IRF3, HLA-DRA, IRF4, HSD11B1, HNF1A, HLA-DPB1, IRF7, IFIT3, IL16, IL17A, IFIH1, ITGAE, IFITM1, IFNGR2, HLA-DOA, IL11RA, IL12RB2, ITGA1, IL10, IFI6, IER3, IFIT2, IL18R1, HMGA1, IHH, IRF9, IFIT1, HLA-E, IFNG, IL1B, HLA-DRB1, IL1A, IRF1, IGF2R, ID4, HLA-DQA1, IL33, ISG15, HLA-DRB5, IRF2, HMGB1, ITGAV, IKBKB, IL18, IL2RA, IL15, ITGAL, HK2, HLA-DPA1, IL11, HLA-DMB, IRF8, HLA-C, IL1R2, ICAM1, IFITM2, HLA-DQA2, HLA-A, IDO1, IL6, ITGAX, ITGA4, ICOS, IL10RA, HLA-DOB, IL2RG, ICAM5, ITGA6, IFNAR1, IL32, IKBKG, IL22RA1, ICAM2, IL2, IRF5, INHBA, IL24, IFI16, HLA-F, HRAS, HLA-B, ICOSLG, IFNGR1, ICAM3, IL6R, IFNA1

Column: mmc1.docx-0-ITGB2
Genes (98): MKI67, MMP1, LAG3, MICB, NCR1, NFATC2, NBN, MFNG, LRRC32, MLH1, LDHA, MAGEC1, NFKBIE, MTOR, NFIL3, MAP3K5, MAP3K12, MET, KDR, JAK2, KLRB1, NECTIN1, MAML2, LAMA1, LTB, KIF2C, MAP3K7, MMP7, ITGB3, NF1, MYC, LIF, ITPK1, MMP9, KIT, JAG2, LY96, MRE11, LDHB, MS4A1, KIR3DL2, MAGEA4, LGALS9, LAIR1, JAK3, KRAS, KLRK1, MAGEA12, LILRA1, NFAM1, KAT2B, LAMC2, MGMT, MAGEC2, ITGB8, LCK, MS4A2, MELK, MAGEA1, JAG1, MFGE8, LILRA3, MSH6, MS4A6A, KIR2DL3, MICA, KIR3DL1, MAP3K8, COXFA4L2, JAK1, KLRD1, NECTIN2, MYD88, LYZ, MSH2, NCAM1, MX1, MMRN2, NFKB2, LOXL2, MYCT1, MXI1, MAGEB2, LTBP1, MLANA, LY9, MS4A4A, LILRB4, MRC1, NFKBIA, LILRA5, LAMB3, MAPK10, NFKB1, MARCO, CGAS, NEIL1, LILRB2

Column: mmc1.docx-0-NGFR
Genes (99): RAD50, PLA2G2A, PCK2, RIPK2, PDGFRB, P2RY13, PMS2, PTPRC, OASL, RPL23, PECAM1, RASGRF1, PRKX, RAD51, OLR1, RAD51C, RASAL1, PFKFB3, NOTCH2, OLFML2B, PRKCA, PIK3CD, NID2, PIK3R2, NRAS, RIPK1, PRR5, PLA1A, RELN, NOD2, RNLS, RPL7A, PDZK1IP1, PNOC, PDCD1, PTPN11, PRF1, PDK1, PSMB10, RELA, PTEN, PPARG, PARP12, REN, OTOA, RPTOR, PVRIG, RELB, P4HA1, PALMD, OAS2, PRKAA2, PRLR, PROM1, NOTCH1, PIAS4, RICTOR, PSMB5, NOS2, ROR2, NLRP3, PARP9, PPARGC1B, PGPEP1, P4HA2, PIK3CG, RBL2, PFKM, OAS1, PTGER4, PIK3R5, RIPK3, PDCD1LG2, RORC, RPS6KB1, PTCD2, PSMB8, OAS3, PSMB9, POLD1, PC, PTGS2, NT5E, ROBO4, PF4, RB1, NKG7, PDGFA, PARP4, ROCK1, PDGFB, PIK3CA, PIK3R1, PVR, PRKACB, NLRC5, RRM2, PLOD2, PKM

Column: mmc1.docx-0-RSAD2
Genes (99): SOX10, TGFB3, TBX21, SFXN1, TNFSF10, STING1, TNFRSF1A, TNFRSF25, STAT3, TCF3, SELE, SOCS1, TNFRSF4, SNAI1, SBNO2, S100A9, TNFRSF17, TLR5, SOX2, TNFRSF10C, SOX11, SIRPB2, SGK1, TNFRSF10B, TLR8, SFRP1, TNFRSF1B, SYK, TNFRSF9, SHC2, TAP1, STC1, SIRPA, STAT1, SMAD5, TLR7, SLC7A5, TAPBPL, TCL1A, S100A12, TGFBR1, SIGLEC5, TNFRSF14, TLR2, TLR9, S100A8, TGFBR2, SAMD9, SERPINB5, SREBF1, THBD, SLC16A1, TAF3, SERPINH1, TIGIT, TNFRSF11B, SPRY4, THBS1, TNF, STAT2, TIE1, TNFAIP3, SMAP1, SFRP4, TNFAIP6, SLC2A1, SLAMF7, SH2D1A, SLC1A5, SLC11A1, TLR3, TGFB2, SIGLEC1, SPP1, SRP54, THY1, TAP2, TNFRSF8, STAT4, TMEM140, SNCA, SELP, TLR1, TNFRSF18, TNFRSF11A, TAPBP, TGFB1, SELL, TBXAS1, TDO2, TLR4, TNFSF12, TICAM1, SERPINA1, TNFRSF10D, SAMSN1, RUNX3, SIGLEC8, SPIB

Column: mmc1.docx-0-TNFSF13
Genes (47): TNFSF8, TRAT1, TNFSF18, WDR76, WNT2, VHL, UBE2T, TSLP, VSIR, ZEB1, TYMP, TWF1, TNFSF4, UBA7, TREM1, TWIST2, TYMS, TPI1, VTCN1, WNT4, VCAM1, TRIM21, WNT3A, VCAN, TWIST1, TNFSF13B, WNT10A, WNT2B, WNT11, TRAF1, TP53, ZC3H12A, IFT70A, VEGFC, WNT5B, TNKS, TNFSF9, ZEB2, TPM1, WNT5A, VEGFB, WNT7B, TREM2, UBE2C, ZAP70, VEGFA, ULBP2
